Paper: PMC12484943
Gene lists read by software from the paper's tables and supplementary files (Rummagene). Names were converted to human gene symbols, whatever the organism studied; row order is not kept.

Column: 41598_2025_8142_MOESM1_ESM.docx-0-Gene
Genes (8): JAK1, TYK2, STAT1, IFNA1, IL6, IFNB1, GAPDH, STAT2

Column: 41598_2025_8142_MOESM1_ESM.docx-2-mRNA_construct_containing_one_additional_valine_codon; 41598_2025_8142_MOESM1_ESM.docx-2-Codon_optimized_mRNA_construct
Genes (124): ILF2, CPEB4, RBMS3, SRSF2, TRNAU1AP, HNRNPA1L2, TIA1, MSI1, ZFP36, HNRNPA2B1, RBM45, A1CF, ANKHD1, RBM24, TRA2A, YBX1, ZC3H14, CPEB1, HNRNPU, ESRP2, RBM46, MBNL1, HNRNPD, DAZ3, KHDRBS3, LIN28A, HNRNPLL, RBM38, EIF4G2, CNOT4, RBM47, YBX2, RBMS2, ESRP1, PCBP3, PABPN1L, FUBP1, G3BP2, CELF4, RBM15B, SNRNP70, PABPC3, HNRNPH1, BOLL, FXR1, SRSF9, RBMS1, RC3H1, EWSR1, ZNF326, KHDRBS1, RBM28, SNRPA, PABPN1, CELF6, SAMD4A, TARDBP, CPEB2, HNRNPA0, FUS, HNRNPCL1, PRPF3, HNRNPL, U2AF2, ENOX1, NOVA1, MATR3, ZCRB1, PTBP1, UNK, RALY, ZNF638, SRSF5, HNRNPH2, PABPC4, TAF15, SRSF10, NUP42, ELAVL4, SRSF7, SRSF1, RBM3, HNRNPF, PCBP2, SRSF11, PUF60, CELF1, KHDRBS2, IGF2BP3, IGF2BP2, RBM42, SFPQ, PCBP4, CELF5, RBFOX1, HNRNPA1, KHSRP, HNRNPDL, RBM41, HNRNPM, PUM2, RBM22, RBM4, RBM4B, PABPC5, PCBP1, QKI, PTBP3, PABPC1, RBM5, SRSF4, TUT1, FUBP3, DAZAP1, SF1, RBM6, PUM1, RBM23, FXR2, HNRNPC, HNRNPK, SART3, FMR1, RBM25
